Paper: PMC2991208
Source: Rummagene, which extracts columns of genes from supplementary tables. Genes are given as human symbols even where the study used another organism, and not in the table's order.

Column: 467_2010_Article_1556.nxml--Genetic_defect
Caption: In contrast to Stx-HUS, aHUS is associated with a poor long-term prognosis (Table **2**)  Summary of clinical outcome in patients with aHUSCFHCFICFHR1 & 3 with CFH autoantibodiesMCPCFBC3THBD
Genes (5): CFI CFB C3 THBD CFH
